Paper: PMC8904905
Source: Rummagene, which extracts columns of genes from supplementary tables. Genes are given as human symbols even where the study used another organism, and not in the table's order.

Column: IJBI2022-6351465.nxml--Unnamed_0
Caption: The overall mean PSA ranged from 2.20° to 15.88° (**Table 5**)  Pedicle sagittal cervical angles of pedicles of 70 participantsRightC3OverallMaleFemaleC4C5C6C7
Genes (5): C3 C4A C5 C6 C7
